Paper: PMC12310546 (part 2 of 2)
Gene lists read by software from the paper's tables and supplementary files (Rummagene). Names were converted to human gene symbols, whatever the organism studied; row order is not kept.

Column: 41375_2025_2671_MOESM2_ESM.xlsx-Table_S7-Unnamed_1
Genes (1770): AASDHPPT, ABCB9, ABCC10, ABCC3, ABCC5, ABHD2, ABLIM2, ACAD10, ACADSB, ACBD3, ACKR3, ACP1, ACSL1, ACSM3, ACSS1, ACTMAP, ACTR1A, ACTR3, ADAM17, ADAM19, ADAM9, ADAMTS15, ADAMTS8, ADAMTS9, ADAMTSL4, ADAP1, ADAP2, ADCY6, ADD3, ADGRD1, ADIPOR1, ADIPOR2, ADISSP, ADNP, ADORA2B, ADORA3, ADPRH, AFF1, AGAP1, AGO1, AGPAT3, AGTRAP, AHCTF1, AIDA, AJM1, AKR1C1, AKR1C2, AKT3, ALCAM, ALDH3A2, ALDH9A1, ALDOC, ALG10B, ALG12, ALG3, ALOX15, ALX1, AMN1, AMPD3, ANK3, ANKFY1, ANKIB1, ANKLE1, ANKRD18B, ANKRD34B, ANKRD35, ANKRD37, ANKRD40, ANKRD52, ANKRD6, ANKS1A, ANLN, ANOS1, ANPEP, ANTXR2, ANXA3, ANXA4, ANXA8L1, AP2A1, AP5Z1, APBA2, APH1B, APLF, APLP2, APMAP, APOLD1, AQR, ARAP3, ARF3, ARF4, ARHGAP21, ARHGEF16, ARHGEF5, ARID1B, ARK2C, ARL2, ARL6IP6, ARLN, ARMH3, ARPC3, ARRDC3, ARSA, ARSB, ASAH1, ASB2, ASF1A, ASIC1, ASPH, ATAD3B, ATF2, ATG10, ATG4C, ATG9A, ATL3, ATOSB, ATP13A3, ATP2A2, ATP5F1B, ATP5F1E, ATP5MJ, ATP6AP1, ATP6V0A1, ATP6V0E1, ATP6V0E2, ATP6V1C1, ATP6V1E2, ATP6V1F, ATP8B3, ATP9A, ATRN, ATXN1, ATXN1L, AUH, AVL9, AXL, AZIN1, B3GNT2, B3GNT5, B3GNT7, B3GNT8, B4GALT3, BAIAP2, BARHL2, BASP1, BBS7, BBX, BCAP29, BCAT1, BCL2, BCL2L1, BDH2, BEGAIN, BEND5, BEND6, BEX3, BHLHE22, BICC1, BICD2, BIN1, BIN2, BIRC3, BLM, BLTP2, BMP2, BNIP3, BOLA1, BORA, BRCA1, BRD3, BRD8, BRIP1, BRK1, BRMS1L, BRPF3, BRWD3, BTBD9, BUB1, BUD13, C11orf21, C11orf58, C11orf96, C16orf54, C18orf32, C1orf122, C1orf198, C1orf21, C1orf53, C21orf91, C2CD3, C2CD5, C3AR1, C6orf47, CAAP1, CACNA1E, CACUL1, CADM1, CADPS2, CAMK1, CAMK2G, CAMSAP3, CANX, CAPN6, CAPN7, CAPRIN2, CARD19, CASP8AP2, CC2D1A, CCAR1, CCDC14, CCDC150, CCDC22, CCDC32, CCDC47, CCDC50, CCDC85A, CCDC90B, CCL28, CCM2, CCN1, CCN2, CCND1, CCND3, CCNYL1, CCSAP, CCT8, CD101, CD109, CD14, CD164, CD1D, CD33, CD36, CD47, CD55, CD68, CD82, CD83, CD99, CDC23, CDC27, CDC37L1, CDC42EP4, CDH2, CDK8, CDKL5, CDKN1A, CDV3, CEACAM4, CEACAM6, CEP70, CEP89, CERCAM, CERK, CES1, CFAP298, CFL1, CFL2, CGREF1, CHD6, CHEK2, CHI3L1, CHIC2, CHMP5, CHPF, CHPF2, CHST6, CHSY1, CIAO2A, CIITA, CIROZ, CISH, CKAP4, CKB, CLASP1, CLASP2, CLEC12A, CLEC5A, CLGN, CLK2, CLN3, CLPTM1, CLSTN3, CLTC, CLUH, CMTM4, CNIH1, CNN2, CNN3, CNTN4, COG2, COL12A1, COL27A1, COL6A2, COL8A2, COLGALT1, COMMD3, COMMD9, COPS7A, COPZ2, COQ10B, CORO2A, COTL1, COX10, COX17, COX5B, COX7C, CPD, CPE, CPEB3, CPOX, CPVL, CR1, CRABP1, CRAT, CREG1, CRELD2, CRIM1, CRISPLD1, CRK, CRKL, CROT, CSF1R, CST3, CSTPP1, CTBP1, CTDSP2, CTPS2, CTSA, CTSB, CTSD, CTSK, CTSL, CTSZ, CUL9, CWC22, CXCR3, CXXC5, CYB5A, CYB5R1, CYBA, CYBB, CYFIP2, CYP1B1, DAB2IP, DACH1, DAG1, DALRD3, DAPK1, DCAKD, DCBLD2, DCLK2, DCP2, DDHD1, DDOST, DDX3Y, DEF8, DEGS1, DEGS2, DENND1A, DENND1B, DENND5A, DEPP1, DERL2, DESI1, DESI2, DGAT2, DGKZ, DHRS13, DHRS4L2, DICER1, DIPK2A, DIXDC1, DLG5, DLGAP4, DLX1, DMWD, DMXL2, DNA2, DNAI3, DNAJB11, DNAJB5, DNAJB6, DNAJB9, DNAJC1, DNAJC3, DNAJC6, DNASE1L1, DOCK10, DOCK7, DOLK, DPM2, DPP9, DPY19L3, DROSHA, DSG2, DUSP16, DUSP22, DUSP5, DYNC1H1, DYNC1LI2, DYNLL2, DZANK1, E2F4, E2F5, EAF2, EBF3, ECHS1, EDC3, EDEM3, EEF1A2, EEF1AKMT3, EEF2, EEPD1, EFCAB14, EFEMP2, EFHC1, EFHD2, EFNA4, EFR3A, EHBP1, EHBP1L1, EHD2, EIF2AK2, EIF2AK3, EIF4E2, EIF4EBP2, EIF5A2, ELANE, ELAPOR2, ELF1, ELOA, ELOVL1, ELOVL5, EMC10, EMILIN2, EML2, ENAH, ENC1, ENGASE, ENTPD1, EP400, EPB41L2, EPB41L3, EPHA1, EPHB1, EPHB3, EPHB4, EPHX1, EPM2A, EPN1, ERAP1, ERGIC1, ERLIN1, ERLIN2, ERMP1, ESRP1, ESRRA, ETAA1, ETS2, ETV5, EVI5L, EXOSC10, F3, F8A1, FAAP100, FAH, FAHD2B, FAIM, FAM114A1, FAM120B, FAM124A, FAM131B, FAM13B, FAM171A2, FAM171B, FAM20C, FAM222B, FAM234B, FAM241A, FAM32A, FAM43A, FAM76B, FAM89B, FANCF, FARP2, FAS, FASTK, FASTKD1, FAT1, FBLN1, FBP1, FBXL18, FBXL5, FBXO33, FBXO43, FBXO48, FBXO5, FBXO9, FCGRT, FERRY3, FGD3, FICD, FIGN, FIS1, FKBP2, FKBP9, FLVCR1, FMO4, FN1, FNDC3B, FNIP2, FOXL2NB, FRMD4B, FRS2, FSCN1, FSTL1, FTL, FUCA1, FURIN, FUT4, FXR1, FYCO1, FZD7, G3BP2, GAA, GABBR2, GABRG2, GADD45A, GALC, GALNS, GALNT2, GALNT3, GALNT7, GARRE1, GAS7, GATAD1, GATAD2B, GATM, GBP2, GDPD5, GEMIN8, GINM1, GINS2, GIPC3, GLB1, GLIPR1, GLUL, GNA14, GNAI1, GNAS, GNG4, GNPTAB, GNS, GOLT1B, GPR137B, GPR155, GPR158, GPR35, GPR82, GPX1, GPX4, GRIN2D, GRK6, GRN, GSTCD, GSTK1, GSTM3, GSTO1, GTF2A2, GTF2E1, GTF2E2, GTF3C5, GXYLT1, GYPC, HAPLN3, HCCS, HCN2, HDDC2, HEATR5A, HEBP2, HECA, HELZ2, HERPUD1, HERPUD2, HEXA, HEXB, HIBADH, HIC2, HIF1AN, HIPK1, HIPK2, HIVEP2, HK1, HLA-B, HLA-C, HLA-DQB1, HLA-DRA, HMGB1, HMGB2, HMGN1, HMGN4, HMOX1, HNF4G, HOXA10, HOXA11, HOXA13, HOXA7, HPS4, HPSE, HRH2, HS3ST3B1, HS6ST1, HSD17B12, HSDL1, HSH2D, HSP90B1, HSPA4L, HSPA5, HSPB7, HSPG2, HTR7, HTT, HYOU1, IBTK, ICA1, ICAM1, ICAM3, ID2, IDH1, IDH3A, IER5L, IFI30, IFI44, IFI44L, IFIH1, IFIT1, IFITM1, IFITM2, IFITM3, IFNAR1, IFNAR2, IFT27, IGF2R, IGFBP7, IGFBPL1, IGSF1, IGSF6, IKBIP, IL17RC, IL1R1, IL1RAP, IL21R, IL3RA, IL4I1, IL4R, IL6ST, IL7R, IMPA1, INAFM2, INIP, INPP1, INPP5A, INPP5J, IPO13, IPPK, IQANK1, IQGAP2, IRAK2, IRF2BPL, IRF7, IRX3, IRX5, ISCU, ISG15, ISOC2, ITGA4, ITGA5, ITGA6, ITGAM, ITGAV, ITGB1, ITGB2, ITGB5, ITM2C, ITPK1, ITPKB, ITPR3, ITPRIP, IVD, JAZF1, JMJD1C, JOSD1, JPT1, JRK, JUND, KANSL1, KANSL1L, KAT8, KBTBD6, KCNA3, KCNAB2, KCNC3, KCNF1, KCNG1, KCNMB1, KCNN4, KCNQ3, KCTD12, KCTD17, KCTD3, KDM1B, KDM6B, KHDC1, KIAA0319L, KIAA0513, KIAA1549, KIF1C, KIF20B, KIF7, KIFBP, KLF12, KLF13, KLF16, KLHL13, KPNA1, KPNA3, KRAS, L1CAM, LACTB, LAMA3, LAMB3, LAMC1, LAMP1, LAMP5, LAPTM4A, LAPTM5, LASP1, LCLAT1, LCP1, LCP2, LEF1, LEO1, LGR4, LHFPL2, LIG3, LILRA1, LILRA2, LILRB4, LIMD2, LIMK1, LIMK2, LIPA, LIPE, LLGL2, LMAN2, LMBR1L, LMNA, LOC102723996, LOXHD1, LOXL3, LPAR1, LPAR5, LPCAT1, LPGAT1, LPO, LRATD2, LRP4, LRPAP1, LRRC20, LRRC34, LRRC3B, LRRC4B, LRRC58, LRRC8A, LRRC8B, LRRCC1, LTA4H, LTAP1, LTBP4, LYL1, LYZ, LZTS2, M1AP, M6PR, MACO1, MAGEB2, MAGED1, MAGI3, MAN2A2, MAN2B1, MAN2B2, MANF, MAP1B, MAP3K14, MAP3K3, MAP3K5, MAP4K4, MAP4K5, MAPK1, MAPK14, MAPK6, MAPKBP1, MAPRE1, MAPRE2, MARCKSL1, MARCO, MARVELD1, MAST3, MATK, MBLAC2, MBNL3, MBP, MBTPS1, MC1R, MCF2L2, MCM6, MCOLN2, MCU, MDC1, MDH1, ME1, MED18, MED29, MED30, MEF2C, MEGF9, MEIOC, MERTK, MEST, METTL25B, METTL9, MEX3A, MFSD1, MFSD6, MFSD8, MGAT1, MGAT4A, MGMT, MGST1, MIA3, MICAL2, MICALL2, MICB, MICOS13, MIGA2, MIMS2, MINK1, MLLT1, MMP17, MMP2, MNDA, MORF4L1, MPLKIP, MPP7, MPV17L2, MPZL1, MRPL20, MRPL24, MRPL44, MRPS23, MRPS25, MRS2, MS4A4A, MSL3B, MSRB1, MTCH1, MTF1, MTFR1, MTMR10, MTMR14, MTMR7, MTMR9, MTO1, MX1, MX2, MXD4, MYADM, MYH9, MYL6, MYL9, MYO1E, MYO1F, MYO5A, MYOF, MYOZ1, NAA10, NAA30, NAA50, NAAA, NAB1, NACC2, NAGK, NAGPA, NAMPT, NAPG, NBEAL2, NCAM2, NCDN, NCEH1, NCF1, NCK2, NCKAP1L, NCLN, NCR3LG1, NCS1, NDFIP1, NDST1, NDUFB5, NDUFB9, NDUFS2, NEBL, NECAB3, NECTIN1, NEDD9, NEFH, NEGR1, NEIL2, NEK3, NELL2, NEMP2, NENF, NEU3, NEURL1, NEXN, NF1, NF2, NFAM1, NFATC2IP, NFE2, NFKB1, NFKB2, NFKBIA, NGLY1, NHSL1, NIBAN1, NIBAN2, NIF3L1, NIM1K, NINJ1, NINL, NIPSNAP2, NKIRAS1, NKIRAS2, NKX2-4, NLRP3, NOG, NOMO1, NOMO3, NOTCH1, NOTCH2, NOTUM, NPAS2, NPC2, NPEPPS, NPHP4, NPL, NPLOC4, NPTX1, NR2F2, NR4A1, NRBP1, NRIP3, NRP1, NRROS, NRSN2, NT5DC2, NT5DC3, NT5E, NTN1, NTSR1, NUCB1, NUDCD1, NUDCD3, NUDT12, NUDT16L1, NUP37, NUP42, NUS1, NUSAP1, NXT2, OAF, OAS1, OAS2, OAS3, OASL, OBSCN, OBSL1, OCRL, OFD1, OGFRL1, OGT, OLIG2, OMA1, OPA1, OPN3, OPTN, OR2W3, OSBPL9, OSGIN1, OSR2, OSTM1, OTX1, OXCT2, P2RX4, P2RY8, P4HA1, P4HA2, P4HB, PABPC4L, PACS2, PAFAH1B1, PAFAH2, PAM, PAN3, PANX1, PANX2, PARM1, PARP10, PARP15, PARP6, PARP9, PARVA, PARVB, PAWR, PAX5, PAX8, PAXIP1, PBXIP1, PCBD1, PCDH7, PCDHB9, PCDHGA11, PCDHGA12, PCDHGB4, PCDHGC3, PCED1B, PCIF1, PCMT1, PCNA, PCNX1, PCNX3, PCYT1A, PDE1B, PDE4A, PDHA1, PDIA3, PDIA4, PDIA6, PDK1, PDSS2, PDXK, PDZD8, PEAK3, PECAM1, PEPD, PEX11B, PFDN4, PFKFB4, PGBD5, PGD, PGM1, PGM2L1, PGM3, PGM5, PGR, PHLPP2, PHTF2, PHYH, PIERCE1, PIGT, PIK3CG, PIK3R2, PIK3R3, PIK3R5, PIM1, PIM2, PISD, PLA2G12A, PLA2G15, PLA2G4A, PLAGL2, PLBD2, PLCD3, PLD2, PLEC, PLEKHA3, PLEKHA4, PLEKHA5, PLEKHA6, PLEKHB2, PLEKHG4, PLEKHH1, PLEKHO1, PLEKHO2, PLK4, PLOD1, PLOD2, PLOD3, PLPPR2, PLSCR1, PLXDC2, PLXNA1, PLXNA4, PLXNC1, PLXND1, PNKD, PNP, PNPLA3, PNPLA7, POFUT4, POGZ, POLA2, POLD3, POLI, POLR3K, POMT1, POMT2, PON2, PPIB, PPIF, PPIL1, PPM1F, PPME1, PPP1R10, PPP1R11, PPP1R18, PPP1R1C, PPP1R26, PPP1R37, PPP2R3A, PPP2R3B, PPP3R1, PPT2, PRADC1, PRAME, PRCP, PRDM5, PRDX1, PRDX5, PRICKLE4, PRKAR2A, PRKAR2B, PRKCB, PRMT2IP, PRMT3, PROCA1, PRR14, PRR5L, PRRC2B, PRRG4, PRSS12, PRSS36, PRXL2C, PSAP, PSIP1, PSMD10, PSMD12, PSPC1, PTAFR, PTBP2, PTCH1, PTGER3, PTGER4, PTPN3, PTPRF, PTPRJ, PTPRK, PTTG1IP, PTX3, PUDP, PWWP2A, PYCARD, PYROXD2, QNG1, QSOX1, RAB11FIP5, RAB12, RAB13, RAB1A, RAB29, RAB31, RAB32, RAB35, RAB37, RAB4A, RAB5C, RAB7B, RAB8A, RABAC1, RABEP1, RABL6, RAD23A, RAD23B, RADX, RALB, RALBP1, RAP2B, RAP2C, RAPGEF1, RASSF2, RBBP4, RBBP9, RBM38, RBM39, RBMS1, RBSN, RCC2, RCHY1, RDH10, REC8, RELL1, RELT, REPS2, RERE, RETREG2, RFC3, RHOC, RHOG, RHOT1, RHOU, RIDA, RIF1, RIGI, RIMKLA, RIOK3, RIT1, RMDN2, RNF11, RNF149, RNF175, RNF213, RNH1, ROBO3, RPA2, RPIA, RPL11, RPL19, RPN1, RPS19BP1, RPS27A, RPS4Y1, RPS6KA4, RRAGD, RRAS2, RSAD2, RSPH3, RSPO1, RSRC1, RSU1, RTN2, RTP4, RTTN, RUBCNL, RUFY2, RUFY3, RUNX2, RXRA, S100A11, S100A4, S100A8, S100A9, S1PR3, SAMD13, SAMD9, SAR1B, SARNP, SASH1, SASS6, SATB1, SATB2, SAXO6, SBF1, SCAMP5, SCARB1, SCARB2, SCFD1, SCN1B, SCPEP1, SCUBE1, SDC4, SDF2L1, SDHB, SEC11A, SEC11C, SEC16B, SEC23A, SEC31A, SELENOK, SELENOP, SELENOT, SEMA4C, SEMA4D, SEMA7A, SENP6, SERPINA1, SERPINB1, SERPINB10, SERPINE2, SESN1, SESN3, SETBP1, SETD7, SF3B6, SFMBT1, SFXN3, SFXN5, SGK1, SGTA, SGTB, SH2B1, SH2B3, SH2D2A, SH3GL1, SH3RF1, SH3TC1, SHE, SHFL, SHISA3, SHISAL1, SHOX2, SIDT2, SIGLEC14, SIL1, SIMC1, SINHCAF, SIPA1L2, SIRPA, SKI, SKIDA1, SKP2, SLA2, SLAMF1, SLAMF8, SLC11A1, SLC11A2, SLC12A2, SLC12A7, SLC12A8, SLC12A9, SLC16A3, SLC17A9, SLC1A3, SLC1A4, SLC20A1, SLC22A4, SLC24A1, SLC25A30, SLC25A44, SLC2A6, SLC30A1, SLC31A2, SLC35B1, SLC35D2, SLC36A1, SLC37A2, SLC37A3, SLC38A1, SLC38A12, SLC38A7, SLC38A9, SLC39A13, SLC40A1, SLC41A1, SLC44A1, SLC45A4, SLC48A1, SLC66A3, SLC6A6, SLC6A8, SLC7A2, SLCO4C1, SMAD7, SMAD9, SMARCA2, SMARCA5, SMARCD2, SMC3, SMIM13, SMIM19, SMIM30, SMOX, SMPD1, SMPDL3A, SMYD3, SNAI3, SNAPC1, SNF8, SNTB2, SNX11, SNX13, SNX20, SNX24, SNX7, SOCS2, SOD2, SORL1, SOX13, SOX4, SP110, SPATA2, SPCS1, SPCS2, SPHK1, SPICE1, SPIDR, SPIN4, SPN, SPNS2, SPRYD3, SQOR, SRPRA, SSR1, ST3GAL2, ST7L, STAMBP, STARD3, STARD4, STAT1, STEAP3, STIL, STK38, STK39, STK40, STOX1, STOX2, STS, STT3B, STX18, STX6, SUCO, SULT1B1, SULT4A1, SUMF1, SUN2, SUPT3H, SUSD1, SUSD3, SVIL, SYK, SYN3, SYNGR1, SYNGR2, SYTL3, TAF7, TAOK2, TAP2, TAPT1, TBC1D13, TBC1D14, TBC1D2, TBC1D20, TBC1D22B, TBC1D30, TBC1D5, TBC1D8, TBCE, TBPL1, TBX1, TBX18, TCAIM, TCEAL3, TCEAL4, TCEAL8, TCEAL9, TCF23, TCF3, TCF7L1, TCHH, TCIRG1, TDP1, TEAD2, TEAD3, TECPR1, TESC, TEX2, TFEC, TFR2, TGFB1, TGFBI, TGFBR1, TGFBR2, TGM4, TGM5, TGOLN2, THEMIS2, THOC6, TIAM2, TICRR, TIGAR, TIGD7, TIMM17A, TIMM17B, TIMM22, TIMP2, TIMP3, TJP2, TKT, TLE5, TLN2, TLNRD1, TLR2, TLR4, TLR8, TM6SF1, TM9SF2, TMBIM6, TMED2, TMED5, TMED9, TMEM109, TMEM121B, TMEM131L, TMEM14B, TMEM161A, TMEM167A, TMEM184B, TMEM185B, TMEM229B, TMEM231, TMEM245, TMEM248, TMEM38A, TMEM41A, TMEM50B, TMEM63B, TMEM64, TMEM68, TMOD2, TMOD3, TMPO, TMPRSS9, TMTC1, TMTC2, TMTC4, TNFAIP1, TNFAIP3, TNFRSF12A, TNFRSF1B, TNFRSF21, TNFSF10, TNFSF13B, TNIP1, TNIP2, TNPO3, TNRC6A, TNS1, TNS2, TOB2, TOLLIP, TOMM7, TOP2B, TOPBP1, TP53BP1, TP53I11, TP53INP1, TPM2, TPM4, TPMT, TPRG1L, TPRKB, TRAF3IP2, TRAF6, TRAM2, TRANK1, TRAPPC1, TRAPPC10, TRAPPC4, TRERF1, TRHDE, TRIB2, TRIM25, TRIM37, TRIM44, TRIM58, TRIT1, TRO, TRPM2, TRPV2, TRRAP, TSC22D1, TSLIG3A, TSPAN14, TSPAN2, TSPAN32, TSR1, TTC21B, TTC23, TTC39C, TTF2, TTI2, TTLL5, TUBA4A, TUBB3, TWF1, TWIST1, TWSG1, UBA1, UBAC1, UBASH3B, UBE2L6, UBE2Q2, UBE3C, UBP1, UBR3, UBTD2, UCP2, UGGT1, UHMK1, UHRF1, UHRF2, ULBP2, ULK3, UNC5B, UNC80, UNG, UQCRH, UQCRHL, USH1C, USO1, USP11, USP18, USP2, USP3, USP43, USP46, USP49, USP53, VAMP3, VAMP7, VASH1, VAV2, VCAN, VCL, VCP, VDR, VHL, VIM, VKORC1, VMP1, VPS18, VPS26B, VSIG4, VSIR, VWDE, WDFY1, WDR37, WDR49, WDR81, WNT3, WRN, WWP1, XAF1, XKR8, YEATS2, YEATS4, YES1, YIPF2, YPEL2, YWHAG, ZBTB12, ZBTB34, ZBTB35, ZBTB4, ZBTB8A, ZBTB9, ZC3H13, ZC4H2, ZCCHC9, ZCRB1, ZDHHC13, ZDHHC18, ZDHHC2, ZDHHC20, ZDHHC4, ZDHHC8, ZER1, ZFAND2A, ZFHX3, ZFP64, ZFYVE26, ZGRF1, ZKSCAN2, ZMAT5, ZMYM3, ZMYM4, ZMYND8, ZNF100, ZNF101, ZNF107, ZNF12, ZNF121, ZNF140, ZNF215, ZNF219, ZNF22, ZNF239, ZNF251, ZNF253, ZNF257, ZNF266, ZNF267, ZNF274, ZNF280A, ZNF285, ZNF331, ZNF33B, ZNF347, ZNF362, ZNF367, ZNF382, ZNF384, ZNF395, ZNF419, ZNF439, ZNF440, ZNF441, ZNF443, ZNF445, ZNF467, ZNF469, ZNF470, ZNF492, ZNF496, ZNF506, ZNF510, ZNF518B, ZNF521, ZNF525, ZNF558, ZNF594, ZNF606, ZNF610, ZNF616, ZNF618, ZNF627, ZNF649, ZNF655, ZNF687, ZNF69, ZNF699, ZNF7, ZNF700, ZNF704, ZNF706, ZNF711, ZNF730, ZNF737, ZNF738, ZNF75A, ZNF761, ZNF763, ZNF785, ZNF799, ZNF816, ZNF823, ZNF83, ZNF841, ZNF845, ZNF85, ZNF850, ZNF875, ZNF93, ZNF98, ZNFX1, ZNG1A, ZNHIT1, ZNRF1, ZSCAN30, ZYG11A, ZYX

Column: 41375_2025_2671_MOESM2_ESM.xlsx-Table_S8-Unnamed_1
Genes (1801): A2M, AAMP, ABCA1, ABCA3, ABCB10, ABCB4, ABCC10, ABCC4, ABCD2, ABCF1, ABHD14A, ABHD15, ABHD16A, ABHD5, ABI2, ABL1, ABLIM2, ABRAXAS1, ABT1, ABTB2, ACACB, ACADSB, ACBD5, ACER2, ACKR2, ACO1, ACP3, ACSS3, ACTR1A, ACVR1C, ACVRL1, ADA, ADA2, ADAM11, ADAM17, ADAM22, ADAM9, ADAMTS15, ADAMTS17, ADAMTS2, ADAT2, ADAT3, ADCY1, ADCY3, ADD1, ADGRA2, ADGRB3, ADI1, ADIPOR1, ADK, ADSS1, AFF3, AGMAT, AGO2, AGPAT4, AGPAT5, AHDC1, AHNAK, AIFM2, AIFM3, AK4, AKAP10, AKIP1, AKR1B1, AKR1C1, AKR1C2, AKR1C3, ALDOC, ALOX15, ALOX5, ALOX5AP, AMIGO2, AMIGO3, AMMECR1, AMOTL1, AMPD3, ANAPC16, ANGEL2, ANK1, ANK2, ANKLE1, ANKRD18B, ANKRD24, ANKRD35, ANKRD36B, ANKRD37, ANKRD40, ANKRD42, ANKRD55, ANKS1A, ANKS6, ANLN, ANPEP, ANTXR1, ANXA1, ANXA7, AP1G1, AP3M1, AP4E1, APBA1, APBA2, APLN, APOBEC3B, APOBEC3F, APOBEC3G, APOLD1, APPL1, APRT, AQP3, ARHGAP23, ARHGEF10, ARHGEF2, ARHGEF6, ARHGEF9, ARID1B, ARID3A, ARK2C, ARL1, ARL3, ARL4C, ARPC3, ARRDC3, ARRDC4, ARSG, ASL, ASNS, ATG101, ATL1, ATM, ATOSA, ATOSB, ATP10A, ATP13A1, ATP13A3, ATP1A1, ATP1A3, ATP2A3, ATP2C1, ATP6AP1, ATP6V0A1, ATP6V1C1, ATP6V1D, ATP6V1H, ATP8B2, ATP8B3, ATP8B4, ATP9A, ATXN1, ATXN1L, ATXN7L3, AUH, AVEN, AVPR1B, AXL, AZU1, B3GALT4, B3GNT2, B3GNT7, BACH1, BAG1, BAG4, BAHD1, BAIAP2, BARX1, BATF3, BAZ2A, BBS10, BCAM, BCAT1, BCKDHA, BCL2L1, BCL2L11, BEGAIN, BEND4, BEND6, BEX3, BHLHE22, BHLHE40, BICC1, BICD1, BID, BIN1, BIRC2, BIRC3, BLM, BLOC1S4, BMP8B, BNIP3, BRD10, BRIP1, BRPF3, BSDC1, BST2, BTBD1, BTBD2, BTBD3, BTBD7, BTBD9, BTG3, BTN2A1, BTN2A2, BTN3A3, BUD23, BUD31, C11orf21, C12orf57, C12orf75, C15orf61, C1GALT1, C1GALT1C1, C1QL1, C1RL, C2, C2CD5, C3, C3AR1, C3orf80, C5AR2, C6orf47, C6orf62, CACNA1E, CACNA2D4, CACNB4, CACUL1, CALCOCO2, CAMSAP2, CANT1, CAP2, CAPN1, CARD9, CARF, CARS2, CASKIN2, CATSPER1, CAV1, CBR1, CBR3, CBX1, CBX3, CBX6, CC2D1B, CCAR2, CCDC125, CCDC137, CCDC34, CCDC47, CCDC85B, CCDC9, CCDC90B, CCDC93, CCDC9B, CCL28, CCL5, CCM2, CCN2, CCNA1, CCNB1IP1, CCND3, CCNG2, CCNI, CCNL1, CCNYL1, CCPG1, CCSER2, CCZ1B, CD151, CD163L1, CD164, CD1D, CD300A, CD36, CD37, CD44, CD47, CD63, CD68, CD70, CD82, CD99, CDH2, CDK19, CDK8, CDKL1, CDKL5, CDKN1A, CDS1, CDYL, CEBPZOS, CELSR1, CEMIP2, CEP104, CEP170, CEP19, CEP192, CEP350, CEP43, CERCAM, CERS4, CETN2, CFAP184, CFAP418, CFL2, CGAS, CGREF1, CHAC2, CHCHD7, CHEK2, CHFR, CHI3L1, CHML, CHMP2B, CHMP6, CHN1, CHPF, CHST3, CILK1, CILP2, CISD2, CKB, CLBA1, CLCN3, CLDN7, CLDND1, CLEC5A, CLK2, CLMB, CLOCK, CLSTN3, CLTC, CMIP, CMTM3, CNN3, CNOT12, CNOT8, COA3, COASY, COCH, COL23A1, COL27A1, COL4A2, COL6A2, COL8A2, COL9A3, COLGALT1, COLGALT2, COMMD4, COMMD5, COMT, COPB2, CORO1B, COX20, COX5B, COX7A2, COX7C, COXFA4L2, CPD, CPEB4, CPLANE1, CPM, CPNE7, CPOX, CPTP, CPZ, CRABP1, CREB3L2, CREBZF, CREG1, CRELD2, CRISPLD1, CRLF3, CROCC, CRTC1, CRYL1, CSGALNACT1, CSK, CSNK1E, CTDP1, CTSA, CTSC, CTSD, CTSG, CTSL, CXXC5, CYB561A3, CYB5A, CYB5R3, CYBRD1, CYFIP2, CYP1B1, CYP26B1, CYP46A1, CYP4V2, CYRIA, CYRIB, CYSTM1, DAAM1, DACH1, DBI, DBN1, DBNDD1, DCAF16, DCAF6, DCAF8, DCAKD, DCHS1, DCP1A, DCP1B, DCUN1D2, DDAH1, DDAH2, DDOST, DDX52, DEDD2, DEFB1, DENND1C, DENND5A, DENND5B, DERL2, DGKA, DGKE, DHRS3, DHX16, DHX32, DIAPH1, DIPK1B, DIXDC1, DLX3, DNAAF19, DNAH7, DNAJB2, DNAJC28, DNAJC5, DNAJC5B, DNAJC6, DNAJC7, DNASE2, DOC2A, DOCK2, DOCK5, DOCK6, DOCK7, DOHH, DOLK, DOP1B, DPYD, DSC2, DSTN, DSTYK, DTD1, DTD2, DTNB, DTX2, DUSP18, DUSP9, DZIP1, ECSCR, EEF1A1, EEF1A2, EEF1B2, EEF1G, EEFSEC, EFNA4, EFNB1, EFR3A, EGFL7, EHBP1, EHBP1L1, EIF2A, EIF3A, EIF4E2, EIPR1, ELAPOR2, ELMO1, ELMO2, ELOA, EMC2, EMC6, EMID1, EMILIN2, EML1, ENC1, ENDOD1, ENO2, ENOSF1, ENTREP3, EOGT, EPAS1, EPB41L2, EPHA1, EPHB3, EPHX1, EPN1, ERCC1, ERCC2, ERG, ERLEC1, ERLIN1, ESRRA, ESYT1, ETS2, ETV4, EVA1B, EVI5, EVL, EXO5, EXOC2, EXOC3, EXT2, EXTL3, F11R, FAM110B, FAM111B, FAM131A, FAM135A, FAM135B, FAM151B, FAM169A, FAM174A, FAM216A, FAM219A, FAM3C, FAM53C, FAM89B, FAM8A1, FANCL, FAR1, FAR2, FBLN1, FBXO41, FBXO42, FBXO43, FBXO9, FCGR1A, FCHO1, FERMT1, FEZ2, FGR, FHL1, FHL3, FIBP, FICD, FIGN, FILIP1L, FKBP7, FLCN, FLNB, FLT3, FMNL1, FN3KRP, FOXD1, FOXE1, FOXF2, FOXL2, FOXL2NB, FOXN2, FOXO1, FSTL1, FTSJ1, FUBP1, FUCA1, FURIN, FUT4, FXR2, FYB1, FYCO1, FZD2, FZD3, FZD6, G6PD, GAB1, GABARAP, GABARAPL1, GABBR2, GABRA4, GALC, GALNS, GALNT12, GALNT2, GAPT, GART, GAS2L1, GAS6, GBA1, GBP4, GCLM, GCNT1, GDE1, GFM2, GFOD1, GFPT1, GGT7, GHR, GID4, GIMAP6, GIMAP8, GJA3, GLE1, GLIPR1, GLMP, GLRX2, GLTP, GMCL1, GMEB1, GNA15, GNAL, GNAQ, GNAZ, GNB4, GNG4, GNG5, GNG7, GNL1, GOLGA2, GOLGB1, GP9, GPATCH11, GPATCH3, GPC6, GPCPD1, GPR132, GPR137B, GPR35, GPR85, GPS1, GPS2, GPSM1, GPX7, GRB2, GRHPR, GRIA3, GRK2, GSDME, GSN, GSPT2, GSTA4, GTF2E2, GTF2H2, GTF2H2C, GTF2IRD1, GUCY1B1, GUSB, GYPC, GYPE, H1-2, H2AC20, H2AC6, H2AJ, H2BC12, H2BC9, H3-3B, H3-5, HAAO, HADH, HARS2, HAUS6, HCFC2, HCN2, HDAC3, HDAC5, HDAC9, HDHD5, HEATR5B, HEBP2, HECTD3, HELLS, HES2, HGF, HGSNAT, HIC2, HIPK3, HK1, HK2, HLA-A, HMG20B, HMGCS1, HMOX1, HNMT, HOOK3, HOXA7, HOXC10, HPDL, HPRT1, HS6ST1, HSBP1, HSD17B11, HSD17B6, HSD3B7, HSDL2, HSH2D, HSPB7, HSPG2, HTR7, HYAL2, HYAL3, HYCC1, IARS2, ICAM1, ICAM2, ICAM3, IDE, IDH1, IFI16, IFITM1, IFNGR2, IFT54, IFT57, IFT81, IGF1R, IGF2R, IGFLR1, IGSF1, IGSF3, IL12RB1, IL12RB2, IL16, IL18BP, IL1RAP, IL21R, IL31RA, IL4R, IL6R, ILRUN, IMPA1, INHBB, INKA1, INPP1, INPP5K, INTS14, INTS2, IPO11, IPPK, IQGAP2, IRAK3, IRGQ, IRX5, ISCU, ITFG1, ITGA4, ITGA5, ITGAE, ITGB1, ITGB5, ITPR3, JADE2, JAG1, JAK2, JCAD, JMJD1C, JMJD6, KAT6B, KAZN, KBTBD11, KBTBD6, KCNC3, KCNC4, KCNE3, KCNJ2, KCNK10, KCNN4, KCNQ4, KCNQ5, KCTD12, KCTD15, KCTD2, KCTD3, KDM1B, KDM5B, KDM6B, KDR, KIAA0232, KIAA0753, KIF17, KIF1C, KIF21B, KIF3B, KIF7, KIFBP, KIFC3, KIN, KIT, KLF3, KLHDC10, KLHDC3, KLHL13, KLHL21, KMT5A, KPNA1, LAMA3, LAMC1, LAMP1, LAMP2, LAMP5, LAPTM4B, LARP4B, LARP6, LASP1, LATS2, LCP2, LDHD, LDLRAP1, LEF1, LEMD2, LEPR, LEPROT, LGALS1, LIG4, LILRA1, LILRB2, LIMD2, LIMK1, LIMK2, LIN7A, LLGL2, LMAN2, LMBRD2, LOXHD1, LPCAT1, LPCAT4, LPO, LPXN, LRMDA, LRP4, LRP5, LRP8, LRRC3, LRRC3B, LRRC4, LRRC47, LRRC58, LRRC8A, LRRC8C, LRRCC1, LRRK2, LRSAM1, LRWD1, LSM1, LSM14B, LTB, LTBP2, LTK, LUC7L, LURAP1L, LYL1, LYPLA1, LYRM7, LYZ, LZTFL1, M6PR, MAD2L1BP, MAD2L2, MAF, MAFG, MAFK, MAGED1, MAGEF1, MAGEH1, MAML2, MAN1B1, MAN1C1, MAP1LC3A, MAP1LC3B, MAP2K3, MAP2K4, MAP2K5, MAP3K11, MAP4K1, MAP4K4, MAP4K5, MAPK11, MAPK14, MAPK8, MAPKAPK2, MAPKAPK5, MARCO, MARS2, MATK, MBLAC1, MBNL3, MBOAT2, MBP, MCF2L2, MCU, MDGA2, MDN1, ME2, MEAK7, MED31, MEF2C, MEFV, MEIS2, MELTF, MEPCE, MEST, METTL3, METTL9, MFNG, MGAT1, MGAT4B, MGST2, MIB1, MICB, MIDN, MIEF2, MIF4GD, MIGA1, MIIP, MINDY2, MINPP1, MLC1, MLKL, MLLT10, MLLT6, MLX, MMP15, MMP17, MMP19, MMP24OS, MMUT, MORC1, MORC4, MORF4L1, MPI, MPLKIP, MPPED2, MPV17L, MPZL1, MRE11, MRGBP, MRPL28, MRPL42, MRPS10, MRPS24, MRTFB, MSANTD4, MSC, MSI2, MSMO1, MSRB1, MSRB3, MT2A, MTA1, MTCH1, MTF1, MTF2, MTHFD1L, MTHFR, MTHFSD, MTMR14, MTMR7, MTMR9, MTO1, MTURN, MUTYH, MX1, MX2, MXI1, MXRA7, MYBPH, MYC, MYDGF, MYL9, MYO10, MYO1B, MYO1C, MYO6, MYORG, MZT1, NAA30, NACC2, NADSYN1, NAGPA, NAP1L1, NAP1L3, NAV3, NBPF4, NCAM2, NCBP2, NCEH1, NCF1, NCK2, NCOA7, NCR3LG1, NCS1, NDRG1, NDUFB9, NECAB2, NECTIN2, NEDD4, NEGR1, NELFA, NEO1, NEU1, NEURL1, NEURL1B, NEXN, NFATC2, NFE2, NFE2L1, NFE2L3, NFKBIB, NFS1, NFYA, NID1, NIM1K, NIPA1, NIPAL3, NIPSNAP1, NIPSNAP3A, NKAIN1, NKIRAS2, NLGN2, NLN, NLRC4, NLRX1, NOG, NOL4L, NOMO1, NOMO2, NOP53, NOS3, NPAT, NPC1, NPEPPS, NPLOC4, NPR3, NPTX2, NQO1, NQO2, NR1D2, NR4A1, NR6A1, NRBP1, NRROS, NRSN2, NSMCE2, NSRP1, NT5C3B, NT5E, NTN1, NUAK1, NUDCD1, NUDT16L1, NUDT4, NUMBL, NUP210, NUP42, NXPH4, NXT1, NXT2, OAF, OAS1, OAT, OAZ2, OBSCN, OCLN, OCRL, OGFRL1, OPLAH, ORMDL3, OS9, OSBPL1A, OSBPL2, OSGIN2, OSM, OTUD6B, OVCA2, OXCT1, OXCT2, OXER1, P4HA1, P4HB, P4HTM, PABIR1, PACS2, PAFAH1B1, PAFAH1B2, PAICS, PAK2, PALD1, PALS1, PANX2, PAQR3, PARVB, PATZ1, PAWR, PAX5, PBX2, PBXIP1, PCBP1, PCCA, PCDHA1, PCDHB6, PCDHGA12, PCED1B, PCGF3, PCID2, PCLO, PCMT1, PCNX1, PCSK6, PCYOX1, PCYOX1L, PDAP1, PDCD2, PDE4DIP, PDE7B, PDGFC, PDK1, PDK3, PDLIM1, PDLIM4, PECAM1, PER3, PEX11B, PEX3, PFKFB3, PFKFB4, PGAP1, PGBD5, PGD, PGM1, PGM2L1, PGPEP1, PGRMC1, PHC3, PHF1, PHF13, PHF23, PHGDH, PHTF1, PI4K2B, PIERCE1, PIK3CG, PIM1, PINK1, PITPNC1, PIWIL4, PKD2, PKP2, PLA2G15, PLAG1, PLAGL2, PLB1, PLCB2, PLCD3, PLD1, PLEKHA3, PLEKHA4, PLEKHA6, PLEKHM1, PLEKHO1, PLEKHO2, PLIN3, PLOD2, PLS3, PLSCR1, PLTP, PLXNA1, PNP, PNPT1, POFUT2, POFUT4, POMT1, POPDC1, POU2F2, POU4F1, POU4F2, PPA2, PPARA, PPCS, PPFIA4, PPIC, PPIP5K1, PPP1CA, PPP1R12A, PPP1R16B, PPP1R18, PPP1R3D, PPP1R9B, PPP2R5D, PPP3CC, PPP4R2, PPP6R1, PRADC1, PRAG1, PRCP, PRELID2, PRELID3B, PRG2, PRKAA1, PRKACB, PRKAR2B, PRKCD, PRKCE, PRKD2, PRKN, PRLR, PRMT6, PROCR, PROSER1, PRR7, PRRC2B, PRRG4, PRTFDC1, PSENEN, PSMB8, PSMD12, PSME4, PTCH1, PTCH2, PTCRA, PTGER3, PTP4A2, PTPA, PTPDC1, PTPN13, PTPN14, PTPN18, PTPN2, PTPN21, PTPN22, PTPN3, PTPRS, PXK, QPCTL, QSOX1, QTRT2, R3HDM2, RAB11FIP2, RAB11FIP5, RAB12, RAB13, RAB20, RAB22A, RAB31, RAB32, RAB33A, RAB37, RAB3D, RAB44, RAB5B, RAB7B, RAB8A, RAB8B, RABAC1, RABL6, RAC2, RACK1, RAD23A, RALGDS, RALGPS2, RAPGEF2, RARA, RASGRP2, RASSF3, RAVER2, RB1CC1, RBM12, RBM43, RBM47, RBM8A, RBMS2, RCN1, RDH10, RDH11, REPIN1, REPS2, RET, RETREG1, RETREG3, REXO1, RFC3, RFTN1, RGL2, RGP1, RGS10, RGS16, RGS19, RGS20, RGS5, RHEX, RHNO1, RHOA, RHOBTB1, RHOBTB3, RHOC, RHOG, RHOQ, RICTOR, RILP, RIMBP3, RIMKLA, RIN3, RIT1, RMC1, RMND1, RNASE2, RNASEH2B, RNASEL, RNF11, RNF113A, RNF121, RNF13, RNF144A, RNF149, RNF157, RNF212, RNF40, ROBO3, ROM1, ROPN1L, RPL12, RPL13, RPL13A, RPL14, RPL15, RPL18, RPL28, RPL29, RPL3, RPL30, RPL31, RPL32, RPL34, RPL35, RPL36, RPL37, RPL38, RPL39, RPL4, RPL7A, RPL8, RPL9, RPS13, RPS15A, RPS16, RPS19BP1, RPS23, RPS24, RPS27, RPS4Y1, RPS6, RPS8, RRAGC, RREB1, RRM2B, RTL5, RTL6, RTP4, RUFY2, RUNDC1, RUNX2, RXRB, RYBP, RYK, RYR1, S100A11, S100A8, S100A9, S1PR3, SAMD1, SAMD13, SAMD15, SAMTOR, SAR1B, SBF1, SCAMP2, SCARF2, SCD5, SCFD1, SCG2, SCRN2, SCYL2, SDC2, SDC4, SDCBP, SDF4, SDHC, SDK1, SEC11C, SEC14L1, SECISBP2L, SEMA3C, SEMA4A, SEMG1, SENP2, SENP6, SERPINB6, SERPINE2, SERTAD3, SETD3, SETD7, SEZ6L2, SF3B6, SFI1, SFMBT1, SFRP1, SGCB, SGPP1, SH2D2A, SH3BP5L, SH3PXD2B, SHFL, SHROOM4, SIGLEC10, SIGLEC6, SIK3, SIKE1, SIM1, SIRPB2, SIRT2, SIRT7, SKI, SKIC2, SKIL, SLA2, SLAIN1, SLC12A2, SLC12A4, SLC12A6, SLC16A1, SLC16A3, SLC16A7, SLC16A9, SLC17A5, SLC1A1, SLC22A4, SLC23A2, SLC25A23, SLC25A29, SLC25A37, SLC25A40, SLC25A43, SLC27A2, SLC29A4, SLC2A14, SLC2A3, SLC2A5, SLC30A1, SLC31A1, SLC31A2, SLC35A2, SLC35B2, SLC35D4, SLC35F2, SLC37A1, SLC38A10, SLC38A12, SLC38A5, SLC38A6, SLC39A7, SLC43A1, SLC48A1, SLC4A4, SLC4A7, SLC52A2, SLC66A1, SLC66A2, SLC67A2, SLC6A11, SLC6A8, SLC7A2, SLC9B2, SLCO4C1, SLFN11, SLPI, SMARCA5, SMC6, SMCR8, SMIM14, SMIM19, SMIM8, SMNDC1, SMPD1, SMYD3, SNF8, SNRK, SNTB2, SNU13, SNX11, SNX16, SNX18, SOBP, SOCS2, SORL1, SOX18, SOX3, SPAG9, SPATA13, SPATA2, SPATA2L, SPATS2L, SPG11, SPIB, SPIN4, SPN, SPNS2, SPOCK1, SPOPL, SPRY2, SPTB, SQLE, SQOR, SQSTM1, SRBD1, SREBF1, SRGAP3, SRP14, SRSF4, SRSF6, SRSF8, SSBP3, ST14, ST7L, ST8SIA6, STAC, STARD3, STARD4, STARD8, STARD9, STAT3, STK35, STK39, STK40, STOM, STS, STXBP1, STXBP5, STXBP6, SUCO, SULF2, SUMF1, SUN2, SURF4, SUSD1, SUSD3, SWAP70, SWT1, SYN3, SYNC, SYNE1, SYNJ1, SYNJ2, SYNPO2, TAB1, TAF5, TAF5L, TAF9, TAF9B, TAOK1, TAX1BP1, TBC1D13, TBC1D2, TBC1D20, TBC1D23, TBC1D30, TBC1D9, TBCA, TBCE, TBKBP1, TBXA2R, TCAIM, TCEA2, TCEAL3, TCEAL4, TCEAL8, TCEAL9, TCF12, TCF24, TENT4A, TENT5A, TESC, TESK1, TESPA1, TET1, TEX30, TFE3, TFPT, TFR2, TGFB2, TGFBI, TGFBR1, TGOLN2, THAP10, THEM6, THG1L, THOC2, THRAP3, TIA1, TIMP3, TIPE2, TLCD2, TLE1, TLR4, TLR9, TM9SF1, TMBIM1, TMED8, TMEM102, TMEM123, TMEM150A, TMEM150C, TMEM158, TMEM161B, TMEM169, TMEM184B, TMEM185B, TMEM209, TMEM237, TMEM243, TMEM267, TMEM38B, TMEM41A, TMEM41B, TMEM63B, TMEM64, TMEM65, TMEM87A, TMEM87B, TMEM91, TMEM92, TMEM97, TMPO, TMSB15A, TMT1A, TMTC1, TMTC2, TMUB2, TMX1, TNFAIP2, TNFAIP3, TNRC6C, TOE1, TOLLIP, TOM1, TOM1L1, TOM1L2, TOMM34, TONSL, TOP2B, TOR1AIP2, TOR2A, TP53INP1, TPM1, TPM2, TPMT, TPRG1L, TPST2, TRAM2, TRANK1, TRAPPC1, TRAPPC8, TRIM2, TRIM39, TRIM41, TRIM46, TRIM59, TRIP12, TRMT1L, TRNP1, TRO, TRPM4, TRUB1, TSC22D1, TSEN15, TSHZ1, TSHZ3, TSKU, TSPYL4, TTC23, TTC7B, TTF2, TUBA1A, TUBA8, TULP3, TUSC2, TUT4, TVP23B, TWIST2, TXNDC17, TYK2, U2AF1L4, UBA6, UBASH3B, UBE2G1, UBE2J2, UBE2L6, UBE2T, UBE3C, UBN2, UBQLN1, UBR1, UBR2, UBR3, UGT8, UHMK1, ULK1, UNC5B, UNG, UROD, USP13, USP2, USP22, UST, VAMP3, VASH2, VASN, VASP, VAT1L, VBP1, VCAN, VCL, VEGFA, VEGFB, VGLL4, VKORC1L1, VLDLR, VPS18, VPS33A, VRK1, VSIG10, VSIG10L, VTA1, VTI1B, WARS1, WASF2, WASHC2C, WDR26, WDR35, WDR41, WDR81, WDR89, WDR91, WIPF2, WT1, WWC1, XBP1, XKR8, XRCC3, XTBD1, XYLT1, YBX3, YEATS2, YEATS4, YPEL5, ZBED3, ZBTB16, ZBTB18, ZBTB43, ZBTB5, ZC3H12B, ZC4H2, ZCRB1, ZDHHC8, ZDHHC9, ZEB1, ZFAND2A, ZFAND3, ZFP62, ZFTA, ZFYVE1, ZIC2, ZMYM2, ZNF107, ZNF114, ZNF189, ZNF200, ZNF215, ZNF219, ZNF250, ZNF292, ZNF320, ZNF33B, ZNF366, ZNF37A, ZNF395, ZNF41, ZNF430, ZNF462, ZNF467, ZNF488, ZNF532, ZNF614, ZNF627, ZNF684, ZNF707, ZNF711, ZNF718, ZNF721, ZNF737, ZNF738, ZNF85, ZNF93, ZNF98, ZNG1A, ZNHIT1, ZNRF3, ZSCAN30, ZSWIM6, ZSWIM8, ZYX
